Gene lists read by software from the paper's tables and supplementary files (Rummagene). Names were converted to human gene symbols, whatever the organism studied; row order is not kept.

Genes (63): PLTP DHRS7C MYOC ANPEP LYPD2 IGF2 CAMP THSD4 TULP2 TG ADAMTS4 FGF11 ACTA1 OTOS BCAN PI16 SERPINB10 TMPRSS11E GUCA2A COL22A1 TFPI2 F5 AGER LRRC4C DMKN LIF GPX3 FAM3B HTRA4 PLA2G1B CPZ SPINK2 IL11 CMA1 FBLN2 C1QTNF4 ACE2 TNFSF13 COL5A2 F2 BPIFB1 AGRP LIPH PRSS51 OPTC SLPI TNFSF13B IGLON5 LHB AFP PRSS2 PRSS27 ITIH4 ELFN2 IL34 KRT78 IL36RN ACTA2 NPPA CXCL5 LIPM CDSN CSF3
Column: jci-134-176660-s074.xlsx-Table_5-Supplementary_Table_5_Gene_lists_in_Figure_4C

Genes (47): SPINK2 IL34 CPZ FGF11 AFP CXCL5 MYOC OPTC LIPM CSF3 TG PRSS51 PLTP IL36RN GPX3 FBLN2 LIF AGRP IGLON5 PI16 COL5A2 KRT78 FAM3B CMA1 CDSN THSD4 F2 DMKN HTRA4 SLPI BCAN ADAMTS4 PRSS2 C1QTNF4 IGF2 COL22A1 NPPA BPIFB1 PLA2G1B GUCA2A IL11 DHRS7C LHB F5 OTOS TFPI2 TULP2
Column: jci-134-176660-s074.xlsx-Table_5-Unnamed_5

Genes (8): IL1B IL6 IL1A NFKB1 CCL5 CXCL1 TGFB1 CXCL2
Column: jci-134-176660-s075.xlsx-Fig_S1E-Unnamed_0; jci-134-176660-s075.xlsx-Fig_S1I-Unnamed_0; jci-134-176660-s075.xlsx-Fig_S2D-Unnamed_0; jci-134-176660-s075.xlsx-Fig_S3D-Unnamed_0

Paper: PMC11645155
